Source: Rummagene, which extracts columns of genes from supplementary tables. Genes are given as human symbols even where the study used another organism, and not in the table's order.

Genes (158): ACAN, ADAMTS13, ADGRG2, ADM, AGER, ALDH1A1, AMBP, ANG, ANGPT1, ANGPTL1, ANGPTL4, ANGPTL7, APLP1, APP, BAG6, BCAM, BOC, BST1, C2, CA1, CA2, CA6, CCL15, CCL16, CCL17, CCL3, CCL5, CD109, CD1C, CD4, CD40LG, CD59, CD69, CD79B, CD84, CD93, CDH5, CDON, CES1, CHI3L1, CLEC11A, CLUL1, CNDP1, CNTN1, CNTN4, COCH, CPB1, CR2, CRTAC1, CST6, CTRC, CTSD, CTSL, CTSZ, CXCL1, DCN, DDC, DKK1, ENPP7, ENTPD5, F2R, FABP2, FABP4, FABP6, FAS, FCGR2B, FCRL1, FKBP4, FUCA1, FUT3, FUT5, GAL, GDF2, GH1, GP6, GUSB, HAVCR1, HAVCR2, HBEGF, HMOX1, HTRA2, ICAM1, ICAM3, IL17D, IL18, IL2RA, KIT, KITLG, KLK10, LAIR1, LAMA4, LGALS9, LGMN, LILRA5, LILRB1, LILRB2, LTBP2, LYVE1, MBL2, MEGF9, MEPE, METRNL, MFGE8, MMP12, MMP7, MMP9, NECTIN2, NID2, NOTCH3, NPPB, NQO2, OMD, PDGFA, PDGFB, PILRA, PILRB, PLA2G7, PLTP, PON3, PPIB, PRELP, PROC, PTPRS, QPCT, REG3A, SCARF1, SCGB3A1, SDC4, SERPINA12, SERPINE1, SIGLEC7, SIRPA, SIRPB1, SORT1, SOST, SPARCL1, SPINK5, SPON1, SPON2, SPP1, SSC4D, SUMF2, TFF2, TFPI, TFRC, THBD, THOP1, TIE1, TNFRSF10A, TNFRSF10C, TNFRSF13B, TNFRSF1A, TNFRSF1B, TREML2, VSIG4, VWF, XCL1, XG
Column: 41390_2021_1528_MOESM2_ESM.xlsx-Table_S3-Protein
Caption: total of 448 unique proteins from 88 blood samples were analyzed, see Supplementary Table **S2**  Supplementary Tables

Genes (442): ACE2, ACP5, ADAMTS13, ADGRG2, ADM, AGER, AGRP, ALCAM, ALDH1A1, AMBP, ANG, ANGPT1, ANGPT2, ANGPTL1, ANGPTL3, ANGPTL4, ANGPTL7, ANPEP, ANXA4, AOC3, APEX1, APLP1, APOM, APP, ARG1, ARSA, AXL, AZU1, B4GALT1, B4GAT1, BAG6, BCAM, BLMH, BMP6, BOC, BST1, C1QTNF1, C2, CA1, CA13, CA2, CA3, CA4, CA5A, CA6, CANT1, CASP3, CCDC80, CCL14, CCL15, CCL16, CCL17, CCL18, CCL2, CCL21, CCL24, CCL3, CCL5, CD109, CD163, CD164, CD177, CD1C, CD209, CD2AP, CD300LG, CD4, CD40LG, CD46, CD58, CD59, CD69, CD74, CD79B, CD84, CD93, CD99L2, CDH1, CDH2, CDH5, CDHR5, CDON, CEACAM8, CES1, CFHR5, CGA, CHI3L1, CHIT1, CHL1, CHRDL2, CLEC11A, CLEC14A, CLEC5A, CLMP, CLSTN2, CLUL1, CNDP1, CNTN1, CNTN4, COCH, COL18A1, COL1A1, COLEC12, COMP, COMT, CPA1, CPB1, CR2, CRELD2, CRHBP, CRIM1, CRKL, CRTAC1, CST3, CST6, CSTB, CTRC, CTSD, CTSF, CTSH, CTSL, CTSO, CTSZ, CXCL1, CXCL16, DAB2, DAG1, DCN, DDC, DECR1, DKK1, DKK3, DLK1, DPP4, DPP7, DSC2, EBI3, EFEMP1, EGFR, ENG, ENO2, ENPP2, ENPP7, ENTPD5, EPCAM, EPHB4, ESAM, F11, F11R, F2R, F3, F7, FABP2, FABP4, FABP6, FAM3C, FAP, FAS, FBP1, FCER2, FCGR2A, FCGR2B, FCGR3B, FCN2, FCRL1, FCRL5, FETUB, FGF21, FGF23, FKBP4, FST, FSTL3, FUCA1, FUT3, FUT5, GAL, GAS6, GDF15, GDF2, GH1, GHRL, GLO1, GLRX, GP1BA, GP6, GRAP2, GRN, GUSB, HAO1, HAVCR1, HAVCR2, HBEGF, HDGF, HMOX1, HSPB1, HSPG2, HTRA2, ICAM1, ICAM2, ICAM3, IDUA, IGF2R, IGFBP1, IGFBP2, IGFBP3, IGFBP6, IGFBP7, IGFBPL1, IKBKG, IL13RA1, IL16, IL17D, IL17RA, IL18, IL18BP, IL1R1, IL1R2, IL1RN, IL27, IL2RA, IL33R, IL36R, IL4R, IL6, IL6R, IL7R, INHBC, ITGA5, ITGB1, ITGB1BP2, ITGB2, ITGB7, KIT, KITLG, KLK10, KLK6, KYAT1, LAIR1, LAMA4, LCN2, LDLR, LEP, LGALS3, LGALS4, LGALS9, LGMN, LILRA5, LILRB1, LILRB2, LILRB5, LPL, LRIG1, LRP11, LTBP2, LTBR, LYVE1, MARCO, MATN2, MB, MBL2, MCFD2, MEGF9, MEPE, MERTK, MESD, MET, METRNL, MFAP5, MFGE8, MIF, MMP12, MMP2, MMP3, MMP7, MMP9, MPO, MSMB, MYOC, NADK, NCAM1, NECTIN2, NID1, NID2, NOMO1, NOTCH1, NOTCH3, NPDC1, NPPB, NPTXR, NQO2, NRP1, NUDT5, OLR1, OMD, OSCAR, OSMR, P4HB, PAG1, PAM, PAMR1, PAPPA, PARK7, PARP1, PCOLCE, PCSK9, PDCD1LG2, PDGFA, PDGFB, PDGFRB, PEAR1, PEBP1, PECAM1, PGF, PGLYRP1, PI3, PIGR, PILRA, PILRB, PLA2G4A, PLA2G7, PLAT, PLAU, PLAUR, PLTP, PLXNB2, PON3, PPIB, PPP1R2, PRCP, PRELP, PROC, PRSS2, PRSS27, PRSS8, PRTN3, PTPRF, PTPRS, PTX3, QDPR, QPCT, RARRES2, REG1A, REG3A, REG4, RELT, REN, RETN, ROBO1, ROR1, RTN4R, S100P, SAA4, SCARF1, SCGB3A1, SCGB3A2, SDC4, SELE, SELL, SELP, SELPLG, SEMA3F, SEMA7A, SERPINA12, SERPINA5, SERPINA7, SERPINB6, SERPINB8, SERPINE1, SFTPD, SIGLEC7, SIRPA, SIRPB1, SLAMF7, SNAP23, SNAP29, SOD1, SOD2, SORT1, SOST, SPARCL1, SPINK1, SPINK5, SPINT1, SPINT2, SPON1, SPON2, SPP1, SRC, SSC4D, ST6GAL1, STK4, SUMF2, TCN2, TEK, TFF2, TFF3, TFPI, TFRC, TGFBI, TGFBR3, TGM2, THBD, THBS2, THBS4, THOP1, THPO, TIE1, TIMD4, TIMP1, TIMP4, TINAGL1, TMSB10, TNC, TNFRSF10A, TNFRSF10B, TNFRSF10C, TNFRSF11A, TNFRSF11B, TNFRSF13B, TNFRSF14, TNFRSF1A, TNFRSF1B, TNFSF13B, TNXB, TPP1, TREML2, TSHB, TXNDC5, TYMP, TYRO3, UMOD, USP8, VASN, VCAM1, VCAN, VEGFD, VSIG2, VSIG4, VWF, WFIKKN2, XCL1, XG
Column: 41390_2021_1528_MOESM2_ESM.xlsx-Table_S4-Protein_1
Caption: total of 448 unique proteins from 88 blood samples were analyzed, see Supplementary Table **S2**  Supplementary Tables

Genes (444): ACAN, ACE2, ACP5, ACP6, ADAMTS13, ADGRE2, ADGRG2, ADM, AGER, AGRP, AHCY, ALCAM, ALDH1A1, AMBP, ANG, ANGPT1, ANGPT2, ANGPTL1, ANGPTL3, ANGPTL4, ANGPTL7, ANPEP, ANXA4, AOC3, APEX1, APLP1, APOM, APP, ARG1, ARSA, AXL, AZU1, B4GALT1, B4GAT1, BAG6, BCAM, BLMH, BMP6, BOC, BST1, C1QTNF1, C2, CA1, CA13, CA2, CA3, CA4, CA5A, CA6, CANT1, CASP3, CCDC80, CCL14, CCL15, CCL16, CCL17, CCL18, CCL2, CCL21, CCL24, CCL3, CCL5, CD109, CD163, CD164, CD177, CD1C, CD209, CD2AP, CD300LG, CD4, CD40LG, CD46, CD58, CD59, CD69, CD74, CD79B, CD84, CD93, CD99L2, CDH1, CDH2, CDH5, CDHR5, CDON, CEACAM8, CES1, CFHR5, CGA, CHI3L1, CHIT1, CHL1, CHRDL2, CLEC11A, CLEC14A, CLEC5A, CLMP, CLSTN2, CLUL1, CNDP1, CNTN1, CNTN4, COCH, COL18A1, COL1A1, COLEC12, COMP, COMT, CPA1, CPB1, CR2, CRELD2, CRHBP, CRIM1, CRKL, CRTAC1, CST3, CST6, CSTB, CTRC, CTSD, CTSF, CTSH, CTSL, CTSO, CTSZ, CXCL1, CXCL16, DAB2, DAG1, DCN, DDC, DECR1, DKK1, DKK3, DLK1, DPP4, DPP7, DSC2, EBI3, EFEMP1, EGFR, ENG, ENO2, ENPP2, ENPP7, ENTPD5, EPCAM, EPHB4, ESAM, F11, F11R, F2R, F3, F7, FABP2, FABP4, FABP6, FAM3C, FAP, FAS, FBP1, FCER2, FCGR2A, FCGR2B, FCGR3B, FCN2, FCRL1, FCRL5, FETUB, FGF21, FGF23, FKBP4, FST, FSTL3, FUCA1, FUT3, FUT5, GAL, GAS6, GDF15, GDF2, GH1, GHRL, GLO1, GLRX, GP1BA, GP6, GRAP2, GRN, GUSB, HAO1, HAVCR1, HAVCR2, HBEGF, HDGF, HMOX1, HSPB1, HSPG2, HTRA2, ICAM1, ICAM2, ICAM3, IDUA, IGF2R, IGFBP1, IGFBP2, IGFBP3, IGFBP6, IGFBP7, IGFBPL1, IKBKG, IL13RA1, IL16, IL17D, IL17RA, IL18, IL18BP, IL1R1, IL1R2, IL1RN, IL27, IL2RA, IL33R, IL36R, IL4R, IL6, IL6R, IL7R, INHBC, ITGA5, ITGB1, ITGB1BP2, ITGB2, ITGB7, KIT, KITLG, KLK10, KLK6, KYAT1, LAIR1, LAMA4, LCN2, LDLR, LEP, LGALS3, LGALS4, LGALS9, LGMN, LILRA5, LILRB1, LILRB2, LILRB5, LPL, LRIG1, LRP11, LTBP2, LTBR, LYVE1, MARCO, MATN2, MB, MBL2, MCFD2, MEGF9, MEPE, MERTK, MESD, MET, METRNL, MFAP5, MFGE8, MIF, MMP12, MMP2, MMP3, MMP7, MMP9, MPO, MSMB, MYOC, NADK, NCAM1, NECTIN2, NID1, NID2, NOMO1, NOTCH1, NOTCH3, NPDC1, NPPB, NPTXR, NQO2, NRP1, NUDT5, OLR1, OMD, OSCAR, OSMR, P4HB, PAG1, PAM, PAMR1, PAPPA, PARK7, PARP1, PCOLCE, PCSK9, PDCD1LG2, PDGFA, PDGFB, PDGFRB, PEAR1, PEBP1, PECAM1, PGF, PGLYRP1, PI3, PIGR, PILRA, PILRB, PLA2G4A, PLA2G7, PLAT, PLAU, PLAUR, PLTP, PLXNB2, PON3, PPIB, PPP1R2, PRCP, PRELP, PROC, PRSS2, PRSS27, PRSS8, PRTN3, PTPRF, PTPRS, PTX3, QDPR, QPCT, RARRES2, REG1A, REG3A, REG4, RELT, REN, RETN, ROBO1, ROR1, RTN4R, S100P, SAA4, SCARF1, SCGB3A1, SCGB3A2, SDC4, SELE, SELL, SELP, SELPLG, SEMA3F, SEMA7A, SERPINA12, SERPINA5, SERPINA7, SERPINB6, SERPINB8, SERPINE1, SFTPD, SIGLEC7, SIRPA, SIRPB1, SLAMF7, SNAP23, SNAP29, SOD1, SOD2, SORT1, SOST, SPARCL1, SPINK1, SPINK5, SPINT1, SPINT2, SPON1, SPON2, SPP1, SRC, SSC4D, ST6GAL1, STK4, SUMF2, TCN2, TEK, TFF2, TFF3, TFPI, TFRC, TGFBI, TGFBR3, TGM2, THBD, THBS2, THBS4, THOP1, THPO, TIE1, TIMD4, TIMP1, TIMP4, TINAGL1, TMSB10, TNC, TNFRSF10A, TNFRSF10B, TNFRSF10C, TNFRSF11A, TNFRSF11B, TNFRSF13B, TNFRSF14, TNFRSF1A, TNFRSF1B, TNFSF13B, TNXB, TPP1, TREML2, TSHB, TXNDC5, TYMP, TYRO3, UMOD, USP8, VASN, VCAM1, VCAN, VEGFD, VSIG2, VSIG4, VWF, WFIKKN2
Column: 41390_2021_1528_MOESM2_ESM.xlsx-Table_S4-Protein_2
Caption: total of 448 unique proteins from 88 blood samples were analyzed, see Supplementary Table **S2**  Supplementary Tables

Paper: PMC9064798
